Paper: PMC12020755
Gene lists read by software from the paper's tables and supplementary files (Rummagene). Names were converted to human gene symbols, whatever the organism studied; row order is not kept.

Column: lupus-12-1-s001.pdf-0-Unnamed_0
Genes (20): VCAM1 B2M ORM1 APP SELL CD44 LYZ TFRC IGF1 TIMP1 THBS1 HLA-A NCAM1 TGFB1 ICAM2 SPARC CRP CST3 VWF FCGR3A
